Source: Rummagene, which extracts columns of genes from supplementary tables. Genes are given as human symbols even where the study used another organism, and not in the table's order.

Genes (5): C6, C4A, C2, C5, C3
Column: 1471-2180-11-201.nxml--Code; 1471-2180-11-201.nxml--Site_marked_on_the_map
Caption: water runoff and can increase dramatically during rainfall events in comparison to baseline conditions [**3**]  Total enterococcal counts at different sampling points at different sampling timesC1C2C3C4C5C6

Paper: PMC3179957
